Paper: PMC13797511
Gene lists read by software from the paper's tables and supplementary files (Rummagene). Names were converted to human gene symbols, whatever the organism studied; row order is not kept.

Column: v1.xml-Table_2-Gene
Genes (18): ACAD8 ACADM ACADS ACADVL ARG1 ASS1 AUH CLPB CPS1 CPT1A HPD MAT1A MMADHC MTHFR PAH PTS SLC22A5 SLC25A13
